Source: Rummagene, which extracts columns of genes from supplementary tables. Genes are given as human symbols even where the study used another organism, and not in the table's order.

Genes (52): ADGRE3, AIFM1, ALAS2, ARSL, ASAP2, BCORL1, CACNA1E, COG4, CREB3L2, DHX37, DNAH14, DNAJB11, EGFL6, EIF2B2, ENO3, EWSR1, FLII, FLT1, GNB2, GUCY1B1, HEATR5B, HELZ2, KDM2B, KDM5A, KIAA0586, KIF26A, LAMC3, MACF1, MMP9, NUP85, PIK3C3, PLXNA3, PPARD, PROX1, RAPH1, RYR3, SAMHD1, SIK3, SIN3A, SIN3B, SLC9A7, TAF2, TBX3, TBX5, TMEM212, TOE1, TOR1AIP1, TRPC5, UNC13D, VARS1, ZFHX3, ZIC3
Column: 41591_2022_2142_MOESM2_ESM.xlsx-Supplementary_Table_4-Unnamed_1
Caption: or gene panel testing. The cohort demographics including sex, gestational age (Extended Data Fig. **1**)  Supplementary Table 1: Overview of genetic outcomes per subgroup (sex, classification, reason for referral, family structure tested and major affected organ system. Supplementary Table 2: Clinical and parental information and genomic findings (including classification) of all pedigrees in the Genomic Autopsy Study. Supplementary Table 3: Functional follow-up studies to confirm causality of candidate variants. Supplementary Table 4: Candidate variants shared on matchmaking platforms. Supplementary Table 5: Samples used for nucleic acid isolation. Supplementary Table 6: Results from phasing and ddPCR of de novo variants. Supplementary Table 7: Sequences of primers used for long-range PCR and RT–PCR

Genes (40): ACTA1, ALAS2, ARID1A, ARID1B, CACNA1E, DDX3X, EWSR1, FGFR2, FLNC, FLT1, GATA3, GNB2, GREB1L, GUCY1B1, HNF1B, HUWE1, KDM5A, KMT2D, LZTR1, MAP2K2, NALCN, NIPBL, PBX1, PIK3C3, PPARD, PRKACB, PROX1, PTPN11, RAF1, RIT1, RYR3, SAMD9, SIN3A, SIN3B, SMARCB1, SOS2, TOR1AIP1, TTN, TUBA1A, USP9X
Column: 41591_2022_2142_MOESM2_ESM.xlsx-Supplementary_Table_6-Unnamed_1

Genes (29): ACTA1, ALAS2, ARID1A, DDX3X, DNAJB11, EWSR1, FGFR2, FLNC, GATA3, GREB1L, GUCY1B1, HNF1B, KMT2D, MECOM, NALCN, PIBF1, PIK3C3, PPARD, PRKACB, PROX1, PTPN11, RIT1, RYR3, SMARCB1, SOS2, TOR1AIP1, TPI1, TTN, USP9X
Column: 41591_2022_2142_MOESM2_ESM.xlsx-Supplementary_Table_7-Unnamed_1

Paper: PMC10333122
